Paper: PMC4303590
Source: Rummagene, which extracts columns of genes from supplementary tables. Genes are given as human symbols even where the study used another organism, and not in the table's order.

Column: v1.xml-Extended_Data_Table_3-P2
Genes (6): GAB4, THUMPD2, ZC4H2, KMT2C, PIK3CB, CATSPERE

Column: v1.xml-Extended_Data_Table_3-P5
Genes (9): PROSER3, CATSPERT, LILRA3, HLA-DRB5, AIF1, PRDX2, MUC16, ZC3H12B, LST1

Column: v1.xml-Extended_Data_Table_3-P6
Genes (16): MGAM, PLEKHN1, PRDX2, TAS1R2, PROSER3, APOBEC4, TIAM2, PADI4, LRRFIP2, MUC16, KAZN, KDM4B, MIEF2, DEFB136, PLXNB3, TAS2R60
